Gene lists read by software from the paper's tables and supplementary files (Rummagene). Names were converted to human gene symbols, whatever the organism studied; row order is not kept.

Genes (6): ART5 EPHA6 FOXD1 H2BC26 IRX6 TIMP1
Column: 12935_2018_Article_724.nxml--Gene_stable_ID; 12935_2018_Article_724.nxml--Gene_name
Caption: goal of extracting the predictive signature having the best explanatory and informative efficacy, the **1**  Overall information of 6 mRNAs for constructing the prognostic signatureEPHA6TIMP1IRX6ART5HIST3H2BBFOXD1

Paper: PMC6321660
